Paper: PMC11747753
Source: Rummagene, which extracts columns of genes from supplementary tables. Genes are given as human symbols even where the study used another organism, and not in the table's order.

Column: dgae266.nxml-Table_2-Gene
Genes (42): ANG, B4GALT1, CD27, CD79B, CDH3, CKAP4, CLEC1A, CLMP, COL6A3, COLEC12, CX3CL1, DLL1, DSC2, EDA2R, EPHA1, EPHA2, EPHB4, FSTL3, GFRA1, HAVCR1, IGFBP4, IGFBP6, KIRREL2, LRP11, LTBR, MANSC1, NECTIN4, NEFL, PIK3IP1, PODXL2, PTGDS, RELT, RGMB, SPINK5, TGFBR2, TINAGL1, TNFRSF1A, TNFRSF21, TNFRSF4, VASN, VSIG4, WFDC2
